Gene lists read by software from the paper's tables and supplementary files (Rummagene). Names were converted to human gene symbols, whatever the organism studied; row order is not kept.

Genes (9): GPBP1, SEMA4D, NXNL2, ROR2, ANKRD55, PTCH1, AUH, FANCC, KDM4C
Column: fvets-12-1592068.nxml-Table_3-RJF_vs_PPP

Genes (9): NADK2, TPGS2, RYR2, ZNF608, PGR, LIN7C, KITLG, KIAA1328, ACTN2
Column: fvets-12-1592068.nxml-Table_3-Unnamed_2

Paper: PMC12134627
